Paper: PMC10351112 (part 2 of 2)
Source: Rummagene, which extracts columns of genes from supplementary tables. Genes are given as human symbols even where the study used another organism, and not in the table's order.

Column: 40001_2023_1207_MOESM6_ESM.xlsx-2_CNV-Deletion-HPV-Negative_group
Caption: total of 5719 CNVs were identified in the 59 PCa samples, including 2358 amplifications (52**6**)  Additional file 6: Table S3. CNV information in our cohort. Related to Fig. 3
Genes (12): COQ3, FBXL4, FAXC, PRDM13, ASCC3, CCNC, TSTD3P, SIM1, USP45, POU3F2, PNISR, MCHR2

Column: 40001_2023_1207_MOESM6_ESM.xlsx-2_CNV-Deletion-Unnamed_20
Caption: total of 5719 CNVs were identified in the 59 PCa samples, including 2358 amplifications (52**6**)  Additional file 6: Table S3. CNV information in our cohort. Related to Fig. 3
Genes (13): PRAMEF26, HNRNPCL2, HNRNPCL3, PRAMEF18, HNRNPCL4, PRAMEF8, PRAMEF27, PRAMEF15, PRAMEF13, PRAMEF33, PRAMEF5, PRAMEF22, PRAMEF25

Column: 40001_2023_1207_MOESM6_ESM.xlsx-2_CNV-Deletion-Unnamed_23
Caption: total of 5719 CNVs were identified in the 59 PCa samples, including 2358 amplifications (52**6**)  Additional file 6: Table S3. CNV information in our cohort. Related to Fig. 3
Genes (53): PCDH8, DHRS12, NUDT15, ITM2B, TMEM272, SETDB2, PRR20B, RNASEH2B, TRIM13, CCDC70, LPAR6, SUCLA2, ARL11, FNDC3A, EBPL, RB1, PRR20C, INTS6, MLNR, C13orf42, SETDB2-PHF11, VPS36, SPRYD7, CDADC1, DLEU7, KCNRG, OLFM4, RCBTB1, WDFY2, FAM124A, SERPINE3, RCBTB2, ESD, HTR2A, UTP14C, MED4, PRR20D, THSD1, PRR20A, KPNA3, PHF11, CNMD, NEK3, SUGT1, PCDH17, CAB39L, LRCH1, CKAP2, ATP7B, NEK5, ALG11, HNRNPA1L2, CYSLTR2

Column: 40001_2023_1207_MOESM6_ESM.xlsx-2_CNV-Deletion-Unnamed_39
Caption: total of 5719 CNVs were identified in the 59 PCa samples, including 2358 amplifications (52**6**)  Additional file 6: Table S3. CNV information in our cohort. Related to Fig. 3
Genes (181): PCSK7, POU2AF3, PLET1, GRIK4, CD3E, POU2F3, FXYD6, CWF19L2, APOA5, ATP5MG, TEX12, BLID, ABCG4, DDX10, OAF, CARD16, TIMM8B, SCN2B, C2CD2L, ALKBH8, ANKK1, RPS25, LAYN, NXPE2, DRD2, HSPB2, TLCD5, FDXACB1, POGLUT3, SLC35F2, TTC36, CADM1, BSX, TTC12, APOA4, USP28, BCL9L, RBM7, TMEM25, NHERF4, MMP7, CLDN25, ELMOD1, DCUN1D5, UBE4A, SDHD, PPP2R1B, ARHGEF12, IFT46, GRIA4, KBTBD3, TBCEL, FXYD2, NXPE4, MMP12, SC5D, SMIM35, RDX, NNMT, IL18, TRPC6, FOXR1, C11orf65, TMPRSS5, ANGPTL5, CASP1, TECTA, DDX6, CARD18, HYOU1, MPZL2, PGR, HSPA8, RNF214, DRC12, C11orf87, USP2, ARHGAP42, TMPRSS13, BCO2, C1QTNF5, DLAT, CENATAC, APOC3, CASP5, SLN, EXPH5, ALG9, NPAT, CFAP68, SIDT2, PIH1D2, BUD13, HTR3A, HOATZ, RNF26, CD3D, PTS, MMP1, NCAM1, VPS11, SCN4B, CXCR5, IL10RA, JHY, REXO2, SLC37A4, ATM, NLRX1, PAFAH1B2, RAB39A, YAP1, BIRC2, CNTN5, CEP126, MMP27, NKAPD1, CLMP, C11orf71, DPAGT1, BIRC3, DYNC2H1, KMT2A, TRIM29, C11orf52, HINFP, ZPR1, TRAPPC4, MMP20, CUL5, UBASH3B, FXYD6-FXYD2, AASDHPPT, POU2AF2, SORL1, ZC3H12C, MMP10, DIXDC1, MMP13, HTR3B, CFAP300, APOA1, PHLDB1, HMBS, CD3G, DDI1, BACE1, SIK2, CRYAB, NECTIN1, CASP12, CASP4, TMPRSS4, TAGLN, POU2AF1, THY1, DSCAML1, JAML, MCAM, ZW10, MPZL3, CRTAM, GUCY1A2, H2AX, UPK2, ARHGAP20, MMP3, ACAT1, SIK3, NXPE1, CBL, TMEM123, CEP164, MSANTD4, BTG4, PDGFD, TREH, ZBTB16, ARCN1, MMP8, FDX1

Column: 40001_2023_1207_MOESM6_ESM.xlsx-2_CNV-Deletion-Unnamed_40
Caption: total of 5719 CNVs were identified in the 59 PCa samples, including 2358 amplifications (52**6**)  Additional file 6: Table S3. CNV information in our cohort. Related to Fig. 3
Genes (14): USP17L17, USP17L11, USP17L20, USP17L13, USP17L12, USP17L28, USP17L27, USP17L25, USP17L15, USP17L19, USP17L29, USP17L30, USP17L24, USP17L26

Column: 40001_2023_1207_MOESM6_ESM.xlsx-2_CNV-Deletion-Unnamed_41
Caption: total of 5719 CNVs were identified in the 59 PCa samples, including 2358 amplifications (52**6**)  Additional file 6: Table S3. CNV information in our cohort. Related to Fig. 3
Genes (50): TAS2R42, CLEC2A, TAS2R9, MAGOHB, OLR1, CD69, TAS2R10, PRR4, PRB1, KLRC4-KLRK1, KLRC2, TAS2R50, TAS2R14, TAS2R7, KLRC3, CLEC1B, TAS2R30, CLEC2B, PRB3, ETV6, KLRF2, TAS2R19, KLRC4, SMIM10L1, CLEC12B, KLRB1, PRH2, KLRK1, TAS2R20, CLEC1A, CLEC7A, KLRC1, STYK1, GABARAPL1, TAS2R13, PRB4, TAS2R31, TMEM52B, TAS2R46, CLEC9A, PRH1-TAS2R14, TAS2R43, KLRF1, PRB2, CLEC12A, TAS2R8, KLRD1, CLEC2D, PRH1, YBX3

Column: 40001_2023_1207_MOESM6_ESM.xlsx-2_CNV-Deletion-Unnamed_44
Caption: total of 5719 CNVs were identified in the 59 PCa samples, including 2358 amplifications (52**6**)  Additional file 6: Table S3. CNV information in our cohort. Related to Fig. 3
Genes (142): SMN2, CCNB1, WDR41, AGGF1, ANKDD1B, CCDC125, SCAMP1, TBCA, DEPDC1B, TMEM171, SERINC5, CENPK, ANKRD55, SNX18, CRHBP, MTX3, UTP15, CD180, ANKRA2, CCNO, DHX29, PLK2, FCHO2, SHISAL2B, SMIM15, SV2C, NDUFS4, POLK, RAD17, ELOVL7, SERF1A, PPWD1, FAM169A, IQGAP2, FST, ERBIN, HMGCR, FAM151B, CARTPT, IL31RA, RASGRF2, MSH3, PDE4D, GTF2H2C, SREK1IP1, SPZ1, F2R, NAIP, ENC1, GCNT4, RNF180, DDX4, SLC38A9, F2RL1, HSPB3, MAP3K1, S100Z, ZNF366, GPX8, FOXD1, ARHGEF28, ZFYVE16, GFM2, BTF3, MCIDAS, CERT1, TNPO1, LHFPL2, HEXB, GAPT, OCLN, HTR1A, BHMT2, ZBED3, ARL15, ERCC8, GZMA, THBS4, GTF2H2, ADAMTS6, MTREX, TMEM174, AK6, CDK7, PELO, PTCD2, NLN, MIER3, ZSWIM6, HOMER1, MOCS2, SGTB, PDE8B, BDP1, CMYA5, CENPH, TRAPPC13, ITGA2, RGS7BP, ACTBL2, KIF2A, OTP, PLPP1, PIK3R1, SERF1B, MAP1B, ANKRD34B, TENT2, TAF9, IPO11, SMN1, NDUFAF2, NSA2, TRIM23, GZMK, GTF2H2C_2, ANKRD31, POC5, MCCC2, IL6ST, KGD4, AP3B1, ESM1, DMGDH, SREK1, MARVELD2, DHFR, MRPS27, DIMT1, ARSB, CWC27, F2RL2, GPBP1, CDC20B, RAB3C, SETD9, JMY, LRRC70, MAST4, SLC30A5, BHMT, ITGA1

Column: 40001_2023_1207_MOESM6_ESM.xlsx-2_CNV-Deletion-Unnamed_46
Caption: total of 5719 CNVs were identified in the 59 PCa samples, including 2358 amplifications (52**6**)  Additional file 6: Table S3. CNV information in our cohort. Related to Fig. 3
Genes (838): PHAX, CCT5, RASGRF2, FAM81B, PAIP1, FER, FGF1, LRRC14B, THBS4, AK6, RPS14, SNX18, FAM169A, IK, C5orf63, PCDHGC5, SHISAL2B, MOCS2, C5orf58, CTNNA1, GARIN3, TMED7-TICAM2, CDHR2, APBB3, NNT, RASA1, HNRNPH1, TAS2R1, RANBP17, RAB24, ISL1, TMEM167A, ADAMTS2, LNPEP, EBF1, MED7, HSD17B4, CANX, MGAT4B, SDHA, PRR16, STARD4, POC5, ANXA6, F2RL2, SGCD, FBXW11, WDR41, PCDHB3, C6, SQSTM1, PRELID1, SAP30L, RAI14, SRA1, TENM2, C5orf34, RPL37, SSBP2, DCANP1, SREK1IP1, TSSK1B, ZNF300, OR4F16, OSMR, FOXD1, BTNL9, TCERG1, SHROOM1, CLPTM1L, NSG2, KCTD16, TENT2, NUDT12, DNAH5, DHFR, KDM3B, IL5, ENC1, LHFPL2, GABRA6, SLC26A2, DMGDH, TENT4A, PPP2CA, PITX1, P4HA2, HMGCS1, SPEF2, IL17B, SNX2, BHMT2, CSF1R, GRIA1, FGFR4, PCDHB5, CREBRF, HCN1, FAXDC2, OTULINL, ARRDC3, ZNF354A, GPR150, PCDHA13, ANKH, TRIM7, RNF14, RNF180, ERAP2, PFDN1, DNAJC21, MINAR2, PELO, HAVCR2, GCNT4, NR2F1, TRIO, FYB1, ZNF346, SFXN1, SLC22A4, CERT1, CCDC127, FBXO4, GTF2H2, LARP1, ANKRA2, RAD50, PCDHB13, PLAC8L1, IRGM, COX7C, KLHL3, CHSY3, PURA, PTGER4, CCNO, IRF1, RIMOC1, NSUN2, JADE2, TRAPPC13, GPR151, CXCL14, ARL14EPL, MEF2C, MSX2, NDUFAF2, SPINK1, PCDHGA3, C5orf46, CPEB4, F2R, NDUFA2, POLK, SEMA5A, OTP, ZNF474, SIL1, SLF1, PWWP2A, UTP15, TIMD4, TTC33, SLC25A46, ANKHD1, SNX24, CAMLG, CNOT8, IRX2, NMUR2, SLC6A3, AGGF1, STC2, SRP19, IQGAP2, RGMB, CTNND2, ZNF354B, SMIM3, G3BP1, XTBD1, PCDHGA5, JMY, EXOC3, ROPN1L, FBXO38, PCDHB8, SPINK7, PCDHA5, MROH2B, PDE6A, EMB, TPPP, FBN2, DND1, NOP16, C1QTNF3, PCDHB4, ZNF622, CCDC192, SLU7, PTTG1, TCF7, F12, SGTB, MFAP3, PCDHGA10, RAB3C, ADAM19, DNAJC18, ARB2A, DOK3, PAIP2, ANKRD34B, SH3TC2, ANKRD31, DDX41, WDR55, PIK3R1, MXD3, FGF10, HARS2, CDC25C, PCDHGA9, C7, TMCO6, CENPK, CCL28, ZNF608, GFM2, ADAMTS6, NSD1, PDLIM7, POU4F3, TNIP1, GTF2H2C, PPP1R2B, FBXL7, UIMC1, CWC27, BRD9, CFAP90, SEC24A, PLPP1, CARD6, GLRX, GABRG2, CAMK4, FSTL4, ZSWIM6, PCDHA6, PCDHGB1, DBN1, CDC20B, AGXT2, STK10, KIF2A, CCNG1, SLC38A9, MSH3, THOC3, KGD4, DUSP1, FAM53C, ATOX1, CETN3, MAT2B, SLC12A2, FST, PCDHGA1, CD180, ZFR, CD14, AMACR, ZNF879, LVRN, UGT3A2, GZMK, C5orf47, RGS7BP, CEP120, GNPDA1, ARSI, PDLIM4, EGFLAM, GIN1, SPZ1, GRAMD2B, ITK, TMEM232, RETREG1, BTNL3, NEURL1B, SERINC5, SMAD5, IRX1, MYO10, CYSTM1, TRIM36, PKD2L2, CDH6, SCGB3A1, IL9, AP3B1, PAM, CCDC152, SELENOP, PCBD2, MBLAC2, F2RL1, DCTN4, EDIL3, SKIC3, CAST, NPM1, SLC23A1, SLC4A9, WNT8A, ADRA1B, TRIM41, PPWD1, ITGA1, JAKMIP2, YTHDC2, LRRC70, ELL2, WDR36, FCHSD1, STING1, LECT2, HNRNPAB, GDF9, CDO1, CDH9, SERF1A, PSD2, RMND5B, FAF2, LPCAT1, FOXI1, ABLIM3, PCDHB15, RARS1, TAF9, SLC9A3, HSPB3, GABRA1, MTRR, PCDHGA4, FBLL1, FAM153A, ATP10B, BTF3, ECSCR, OTULIN, NKD2, PCDHA4, HK3, PCDHA1, SPINK13, GDNF, MIER3, RNF130, PPIP5K2, SCGB3A2, HTR4, SLCO6A1, HTR1A, NDUFS6, CCNI2, ARHGAP26, PCDHGB2, GABRB2, COMMD10, LIX1, IRX4, DIMT1, SUB1, PCDHGB4, ELOVL7, KIF3A, LRRTM2, FAT2, SYNPO, TBCA, CATSPER3, ADCY2, BASP1, BDP1, DELE1, RPS23, CDKL3, SOX30, CPLANE1, ZNF454, PCDHGC4, CARTPT, CCNB1, ITGA2, TLX3, MAP1B, FAM13B, PDCD6, PRKAA1, PCDHB6, ST8SIA4, CLK4, MRPS30, LMNB1, GPBP1, GRXCR2, PCSK1, APC, IL12B, CCDC125, PARP8, POLR3G, MCTP1, PRDM6, SEMA6A, RNF44, PCDHGB6, RAD1, NME5, C5orf24, SPOCK1, IL6ST, OCLN, MACIR, CEP72, GHR, SMIM23, ZBED8, C5orf22, ADAMTS16, VDAC1, SKP2, PCDHA7, HMHB1, ICE1, PCDHA3, PDE8B, RFESD, PCDHB12, MAST4, SPINK5, MTX3, KCNMB1, RAD17, PCDHGB3, MAML1, PJA2, KIAA1191, SLC35A4, NAIP, RANBP3L, PCDHGA11, CDK7, GFRA3, SLC30A5, ADRB2, MEIKIN, PCDHA12, SLIT3, HRH2, LYRM7, SLC25A48, GPX8, DEPDC1B, ARHGEF28, MZB1, CD74, CSNK1A1, CPLX2, CYFIP2, KIAA0825, RIOK2, PPARGC1B, GAPT, PRLR, TTC23L, CXXC5, AFAP1L1, DAB2, TCOF1, DPYSL3, RBM22, YIPF5, MAPK9, CLTB, N4BP3, UNC5A, PDGFRB, NLN, SV2C, FABP6, BOD1, DIAPH1, PCDHA8, TAF7, NADK2, CBY3, AFF4, CSNK1G3, SERF1B, MED10, SIMC1, NPR3, FTMT, TNFAIP8, ANKRD33B, FNDC9, CENPH, KIF4B, RICTOR, FAM174A, C5orf52, GTF2H2C_2, DDX46, CMBL, HAND1, PPP2R2B, TMEM161B, ISOC1, UGT3A1, PCDHGA2, HINT1, ZFYVE16, TRIP13, GOLPH3, TERT, HOMER1, PCYOX1L, PCDHGA8, SPATA24, CSF2, SPINK6, SNCAIP, MATR3, SPINK14, ZNF366, DHX29, PCDHB2, COL23A1, DTWD2, SH3PXD2B, CCNH, ZNF354C, ARL15, HBEGF, SPATA9, FCHO2, TSLP, IL13, PCDHGC3, PCDH12, KCNN2, CAPSL, RASGEF1C, ACTBL2, PRDM9, ATG12, PCDHA11, ARSB, NKX2-5, MAP3K1, SLC6A19, LOX, FAM151B, LARS1, NDUFS4, MYOT, SRFBP1, CLINT1, SPRY4, MCCC2, NHP2, TMEM174, B4GALT7, GMCL2, ADAMTS19, ADAMTS12, NDFIP1, PRRC1, PCDHGA12, UBE2D2, C9, PCDHAC2, PCDHA9, PCDHGA7, PDE4D, MYOZ3, HMMR, ATP6V0E1, RUFY1, WWC1, SPINK9, IGIP, PCDHAC1, UBLCP1, ERCC8, IL3, RAPGEF6, TBC1D9B, MGAT1, PCDHB10, FAM170A, ETF1, HMGCR, HARS1, LMBRD2, RGS14, VCAN, NUP155, DAP, ZFP62, FEM1C, SREK1, DRD1, SLC25A2, NUDCD2, PCDHB11, PCDHB9, MEGF10, SLC27A6, PHYKPL, ZCCHC9, TMED9, AHRR, HAVCR1, FAM193B, AP3S1, GALNT10, SPMIP10, SRD5A1, PLCXD3, XRCC4, GPX3, DROSHA, OR2V2, GZMA, SLC45A2, ARSK, CRHBP, PCDHGB5, TTC1, CCDC69, SLC34A1, EPB41L4A, LIFR, RACK1, REEP5, ERBIN, GABRP, CDC42SE2, STK32A, S100Z, FBXL17, PRR7, CDH12, PCDHB14, SLC6A18, THG1L, PDZD2, KIF20A, UBE2B, NREP, SPARC, HEXB, CTXN3, GPRIN1, SLC36A1, ATPSCKMT, MRNIP, BTNL8, LCP2, DCP2, DDX4, PROB1, LSM11, GEMIN5, HSPA4, MCC, ERAP1, SPDL1, FNIP1, SLC6A7, MAN2A1, SLC12A7, WDR70, HNRNPA0, CDC23, NIPAL4, ARHGEF37, GLRA1, MTMR12, HIGD2A, ARAP3, RNF145, BNIP1, ANXA2R, MRPL22, BRD8, MRPL36, NSA2, CHD1, TNPO1, TMED7, HAPLN1, MARVELD2, FASTKD3, ACOT12, PFN3, PCDHB16, UBE2QL1, REEP2, C5orf15, SMN1, RHOBTB3, PGGT1B, SAR1B, ANKHD1-EIF4EBP3, ANKRD55, PPIC, CDX1, PCDH1, TMEM267, SOWAHA, TIFAB, ZBED3, HSPA9, CCDC112, TSPAN17, PCDHA2, RPL26L1, EGR1, CKMT2, GFPT2, SLCO4C1, ERGIC1, RBM27, SLC36A3, PANK3, CDH18, PROP1, LTC4S, SH3RF2, ARL10, OR4F29, MCIDAS, RELL2, BHMT, UQCRQ, HDAC3, PCDHGB7, BRIX1, SETD9, OR2Y1, ZDHHC11, SMN2, ALDH7A1, UBTD2, POU5F2, MRPS27, IPO11, TXNDC15, SKP1, DMXL1, CCNJL, FLT4, TIGD6, ANKDD1B, ZBTB35, LYSMD3, NIPBL, GRPEL2, LMAN2, IL7R, KCNIP1, HMGXB3, EFNA5, PCDHGA6, NEUROG1, EIF4EBP3, EFCAB9, EIF4E1B, TARS1, TGFBI, GM2A, ATG10, GRM6, MACROH2A1, TICAM2, PLEKHG4B, LEAP2, TRIM23, ADGRV1, OXCT1, SCAMP1, SLC22A5, GRK6, NR3C1, ZFP2, IL4, IL31RA, PCDHB1, PCDHB7, CDH10, NIM1K, FGF18, PCDHA10, C1QTNF2, OR2V1, PLK2, ESM1, NDST1, DOCK2, SLC1A3, TRPC7, PRELID2, TMEM171, FAM114A2, ACSL6, SLC36A2, SNCB, CAMK2A, TRIM52, MTREX, RXFP3, CMYA5, NRG2, PTCD2, ZCCHC10, SMIM15, CNOT6, ZMAT2, INSYN2B

Column: 40001_2023_1207_MOESM6_ESM.xlsx-3_hpv-positive_deletion_N_29-Gene_Symbol
Caption: total of 5719 CNVs were identified in the 59 PCa samples, including 2358 amplifications (52**6**)  Additional file 6: Table S3. CNV information in our cohort. Related to Fig. 3
Genes (29): ELF3, PTPRC, SFPQ, ATP1A1, TPM3, EPS15, RPL5, RPL22, TRIM33, FH, ARNT, MUTYH, CAMTA1, SPEN, TNFRSF14, ARID1A, SDHB, ID3, CASP9, PRDM2, JAK1, SDHC, CDKN2C, NTRK1, BCL10, ARHGEF10L, NOTCH2, CDC73, BTG2

Column: 40001_2023_1207_MOESM6_ESM.xlsx-5_hpv-negative_deletion_N_22-Gene_Symbol
Caption: total of 5719 CNVs were identified in the 59 PCa samples, including 2358 amplifications (52**6**)  Additional file 6: Table S3. CNV information in our cohort. Related to Fig. 3
Genes (22): APC, ARHGAP26, DROSHA, PIK3R1, RB1, ZBTB16, SDHA, CTNNA1, ARHGEF12, SDHD, TERT, BIRC3, CCNC, ETV6, CDH10, ATM, DDX10, BCL9L, EBF1, MAP3K1, CBL, RAD17
